Paper: PMC11604670
Gene lists read by software from the paper's tables and supplementary files (Rummagene). Names were converted to human gene symbols, whatever the organism studied; row order is not kept.

Column: 41467_2024_54661_MOESM1_ESM.docx-0-Gene
Genes (12): CDK4, CDKN2A, CDKN2B, CHEK2, KDR, KIT, KRAS, MAF, MDM2, PDGFRA, RB1, TP53

Column: 41467_2024_54661_MOESM3_ESM.pdf-0-Unnamed_0
Genes (10): ABL2, ARID1A, AURKA, BCL2, BRAF, CASP8, CD74, CRKL, CUX1, DDR2

Column: 41467_2024_54661_MOESM3_ESM.pdf-0-Unnamed_2
Genes (9): AKT1, ARID2, AXIN1, BCL2L1, BRCA2, CBL, CDC73, CSF1R, CYLD

Column: 41467_2024_54661_MOESM3_ESM.pdf-0-Unnamed_3
Genes (10): AKT2, AXIN2, BCL6, BRD4, CBR3, CDH1, CEBPA, CSF3R, CYP19A1, DNMT1

Column: 41467_2024_54661_MOESM3_ESM.pdf-0-Unnamed_4
Genes (10): AKT3, ASXL1, AXL, BCOR, BRIP1, CCND1, CDK12, CHD1, CSMD3, CYP1B1

Column: 41467_2024_54661_MOESM3_ESM.pdf-0-Unnamed_5
Genes (10): ALK, ASXL2, B2M, BCOR, BTK, CDK4, CHD4, CTCF, CYRIB, DNMT1

Column: 41467_2024_54661_MOESM3_ESM.pdf-0-Unnamed_6
Genes (8): ATIC, BAP1, BCR, CCND3, CDK6, CHEK1, CTLA4, DOT1L

Column: 41467_2024_54661_MOESM3_ESM.pdf-0-Unnamed_7
Genes (10): APC, ATM, BARD1, BIRC3, C8orf34, CCNE1, CDK8, CHEK2, CYP3A4, DPYD

Column: 41467_2024_54661_MOESM3_ESM.pdf-1-E2F3
Genes (14): EPHA3, ERCC2, EWSR1, FANCD2, FBXW7, FGFR2, FOXO1, GATA3, H3-3A, HSD3B1, IGF2, IRF4, KDM6A, LATS2

Column: 41467_2024_54661_MOESM3_ESM.pdf-1-EGFR
Genes (13): EPHA5, ERCC3, EXT1, FANCE, FGF10, FGFR3, FOXP1, GLI1, H3-3B, IKBKE, IRS1, KDR, LRP1B

Column: 41467_2024_54661_MOESM3_ESM.pdf-1-EIF1AX
Genes (13): EPHA7, ERCC4, EXT2, FANCF, FGF12, FGFR4, FOXQ1, GNA11, H3-5, IKZF1, IRS2, KEAP1, LYN

Column: 41467_2024_54661_MOESM3_ESM.pdf-1-EIF4A_2
Genes (9): EZH2, FGF14, FH, FUBP1, ID3, IL7R, JAK1, KEL, MAF

Column: 41467_2024_54661_MOESM3_ESM.pdf-1-ELF3
Genes (15): EPHB4, ERG, EZR, FANCL, FGF19, FLCN, FYN, GNAQ, HGF, HLA-A, IDH1, INHBA, JAK2, KIF5B, MAGI2

Column: 41467_2024_54661_MOESM3_ESM.pdf-1-EML4
Genes (10): EPHB6, FGF23, FLT1, GAB2, GNAS, HLA-B, IDH2, JAK3, KIT, MAML2

Column: 41467_2024_54661_MOESM3_ESM.pdf-1-EP300
Genes (11): ERBB2, ESR1, FAS, FGF3, FLT3, GPS2, HLA-C, IFNG, INPP4B, JUN, KLF4

Column: 41467_2024_54661_MOESM3_ESM.pdf-1-EPAS1
Genes (8): ERBB3, ETV1, FAT1, FGF4, FLT4, HNF1A, KAT6A, KLHL6

Column: 41467_2024_54661_MOESM3_ESM.pdf-1-EPCA_M
Genes (12): ERBB4, ETV5, FANCA, FAT2, FGF6, FOXA1, GATA1, GRM3, IGF1, INSR, KDM5A, KRAS

Column: 41467_2024_54661_MOESM3_ESM.pdf-1-EPHA2
Genes (13): ERCC1, ETV6, FANCC, FAT4, FGFR1, FOXL2, GATA2, GSTP1, HRAS, IGF1R, IRF2, KDM5C, LATS1

Column: 41467_2024_54661_MOESM3_ESM.pdf-2-MAP3K1_3
Genes (13): MEN1, MRE11, MYC, NF1, NQO1, PAK1, PDGFB, PIK3CG, PTCH1, RAC2, RANBP2, RHOA, RSPO2

Column: 41467_2024_54661_MOESM3_ESM.pdf-2-MAPK1
Genes (12): MET, MS4A1, MYCL, NF2, NRAS, PAK3, PIK3R1, POT1, PTCH2, RAD21, RARA, RUNX1

Column: 41467_2024_54661_MOESM3_ESM.pdf-2-MAPK3
Genes (12): MGA, MSH2, MYCN, NRG1, PALB2, PIK3R2, PPM1D, PTEN, RAD50, RASA1, RINT1, SETD2

Column: 41467_2024_54661_MOESM3_ESM.pdf-2-MAX
Genes (10): MITF, MSH3, NSD1, PDK1, PIM1, RAD51, RB1, RIT1, RXRA, SF3B1

Column: 41467_2024_54661_MOESM3_ESM.pdf-2-MCL1
Genes (12): MLH1, MSH6, NTHL1, PARP1, PGR, PLCG2, PPP6C, PTPRD, RBM10, RNF43, SDC4, SGK1

Column: 41467_2024_54661_MOESM3_ESM.pdf-2-MDC1
Genes (11): MLH3, MST1R, NBN, NTRK1, PAX5, PMS1, PTPRO, RECQL, ROS1, SDHA, SH2B3

Column: 41467_2024_54661_MOESM3_ESM.pdf-2-MDM2
Genes (9): KMT2A, MTHFR, NCOA3, NTRK2, PBRM1, PMS2, PREX2, PTPRS, SH2D1A

Column: 41467_2024_54661_MOESM3_ESM.pdf-2-MDM4
Genes (8): MTOR, NTRK3, PCK1, PNRC1, PTPRT, RAD52, REL, SDHB

Column: 41467_2024_54661_MOESM3_ESM.pdf-2-MED12
Genes (10): KMT2C, MTRR, NUP93, PDCD1, POLD1, PRKCI, RAB35, RET, SDHC, SLIT1

Column: 41467_2024_54661_MOESM3_ESM.pdf-2-MEF2B
Genes (14): MPL, MUTYH, NCOR2, NPM1, P2RY8, PIK3CB, POLE, PRKDC, RAC1, RAF1, RHEB, RRM1, SDHD, SLIT2

Column: 41467_2024_54661_MOESM3_ESM.pdf-3-SLX4
Genes (10): ATM, CHEK1, FANCL, RAD51, SOD2, SRSF2, TCF7L2, TRAF7, VTCN1, ZFHX3

Column: 41467_2024_54661_MOESM3_ESM.pdf-3-SMAD2
Genes (8): ATR, CHEK2, FANCM, SOS1, STAG2, TSC1, WRN, ZMAT3

Column: 41467_2024_54661_MOESM3_ESM.pdf-3-SMAD3
Genes (9): ATRX, ERCC1, MLH1, SOX10, STAT3, TERT, TSC2, WT1, ZNF217

Column: 41467_2024_54661_MOESM3_ESM.pdf-3-SMAD_4
Genes (6): BAP1, STK11, TET1, TOP1, TSHR, XIAP

Column: 41467_2024_54661_MOESM3_ESM.pdf-3-SMAR_CA4
Genes (10): BARD1, FANCA, MSH2, RAD52, SOX2, SUFU, TET2, TOP2A, TYMS, XPC

Column: 41467_2024_54661_MOESM3_ESM.pdf-3-SMAR_CB1
Genes (9): BLM, FANCC, MSH6, SOX9, SUZ12, TFE3, TP53, U2AF1, XPO1

Column: 41467_2024_54661_MOESM3_ESM.pdf-3-SMARC_D1
Genes (7): BRCA1, NBN, RECQL, SPEN, SYK, UGT1A1, XRCC1

Column: 41467_2024_54661_MOESM3_ESM.pdf-3-SMO
Genes (8): BRCA2, FANCE, PALB2, SPOP, TAF1, TP63, UMPS, XRCC2

Column: 41467_2024_54661_MOESM3_ESM.pdf-3-SNCAI_P
Genes (9): BRIP1, FANCF, PMS2, SPTA1, TBX3, TPM3, VEGFA, VHL, XRCC3

Column: 41467_2024_54661_MOESM3_ESM.pdf-3-SOCS1
Genes (9): CDK12, FANCG, RAD50, SRC, TCF3, TRAF2, VHL, WRN, YAP1
